Paper: PMC6138357
Source: Rummagene, which extracts columns of genes from supplementary tables. Genes are given as human symbols even where the study used another organism, and not in the table's order.

Column: tacs-21-1330763.nxml--Gene
Caption: polymerase chain reaction (q-PCR). GAPDH was used for normalization. The primers are shown in **Table 1**  The primers for q-PCRSESN1PTENVPS34MTOREPG5TSC1VPS15AKTLKB1FOXO1BECN1LMNAATG13ULK1ATG2AATG16L1DRAM1ATG7ATG14AMBRA1ATG10ATG4AATG5ATG9AGAPDH
Genes (25): AKT1, AMBRA1, ATG10, ATG13, ATG14, ATG16L1, ATG2A, ATG4A, ATG5, ATG7, ATG9A, BECN1, DRAM1, EPG5, FOXO1, GAPDH, LMNA, MTOR, PIK3C3, PIK3R4, PTEN, SESN1, STK11, TSC1, ULK1
